Gene lists read by software from the paper's tables and supplementary files (Rummagene). Names were converted to human gene symbols, whatever the organism studied; row order is not kept.

Genes (26): BBS9, CEP131, CLASP1, DCTN1, DHRS3, DNAH8, EXOC6, GLI1, HAUS1, KIF3B, LAMA5, MYO15A, NOTCH1, PCM1, PCNT, PKD1, PKHD1, PKHD1L1, PROM1, SPAG17, SPEF2, SYNE2, TEKT4, TTC17, TTLL3, USH2A
Column: main.nxml--Gene; mmc1.docx-2-Gene
Caption: NO concentration may indirectly reflect ciliary function and signaling [39]. Surprisingly, as shown in **Table 4**  Analysis of ciliary beat frequency (CBF) and nasal nitric oxide (nNO) levels for 10 BA patients with rare deleterious ciliary mutationsGeneMYO15ANOTCH1PKD1PROM1USH2ADNAH8KIF3BSPEF2CLASP1PCM1

Genes (10): CLASP1, DNAH8, KIF3B, MYO15A, NOTCH1, PCM1, PKD1, PROM1, SPEF2, USH2A
Column: main.nxml--Unnamed_2

Genes (840): ABCA4, ABCC4, ABHD2, ABLIM1, ABLIM3, ACTL7A, ACTR1A, ACTR2, ACTR3, ADAM15, ADAMTS16, ADCY10, ADCY3, ADCY5, ADCY6, ADGRV1, AGBL2, AGBL4, AHI1, AJM1, AK2, AK7, AK8, AKAP14, AKAP3, AKAP4, AKAP9, AKT1, ALMS1, AMBRA1, ANKMY2, ANKS6, ANO2, ANXA1, ANXA5, APOB, APP, AQP4, ARF4, ARFGEF2, ARHGAP35, ARL13A, ARL13B, ARL2BP, ARL3, ARL6, ARMC9, ARR3, ASAP1, ASH1L, ATAT1, ATG14, ATG16L1, ATG3, ATG5, ATG7, ATMIN, ATP1A4, ATP2B4, ATP6V0D1, ATP6V1D, ATP8A2, ATXN10, AURKA, AVIL, B9D1, B9D2, BBIP1, BBOF1, BBS1, BBS10, BBS12, BBS2, BBS4, BBS5, BBS7, BBS9, BEST2, C11orf97, C2CD3, CABCOCO1, CABS1, CABYR, CACNA1F, CACNA1I, CASK, CATIP, CATSPER1, CATSPER2, CATSPER3, CATSPER4, CATSPERB, CATSPERD, CATSPERE, CATSPERG, CATSPERZ, CAV1, CBL, CBY1, CC2D2A, CCDC120, CCDC13, CCDC172, CCDC181, CCDC28B, CCDC39, CCDC40, CCDC63, CCDC66, CCDC68, CCDC88A, CCNO, CCNYL1, CCP110, CCR6, CCSAP, CCT8, CD52, CDC14A, CDC14B, CDC14C, CDH23, CDHR1, CDK1, CDK10, CDK20, CDK5RAP2, CDKL1, CDKL5, CELF3, CELSR3, CENPF, CEP104, CEP120, CEP126, CEP128, CEP131, CEP135, CEP152, CEP162, CEP164, CEP170, CEP19, CEP192, CEP20, CEP250, CEP290, CEP295NL, CEP41, CEP43, CEP57, CEP63, CEP70, CEP72, CEP76, CEP78, CEP83, CEP89, CEP97, CERKL, CETN1, CETN2, CFAP100, CFAP126, CFAP144, CFAP157, CFAP20, CFAP206, CFAP221, CFAP251, CFAP263, CFAP298, CFAP298-TCP10L, CFAP300, CFAP36, CFAP410, CFAP418, CFAP43, CFAP44, CFAP45, CFAP46, CFAP52, CFAP53, CFAP54, CFAP57, CFAP58, CFAP61, CFAP65, CFAP69, CFAP70, CFAP73, CFAP74, CFAP77, CFAP91, CFAP99, CIB2, CIBAR1, CILK1, CIMAP1A, CIMAP3, CKAP5, CLASP1, CLDN2, CLTB, CNGA1, CNGA2, CNGA4, CNGB1, CNGB3, CNTRL, CNTROB, CPAP, CPLANE1, CPLANE2, CRB3, CROCC, CSNK1A1, CSNK1D, CSNK1E, CSNK2B, CST11, CTNNB1, CUL3, CYLD, CYRIB, CYS1, DAAM1, DAW1, DCDC2, DCDC2C, DCTN1, DCTN2, DCTN3, DCX, DDX4, DDX6, DEFB1, DHRS3, DISC1, DLD, DLG5, DNAAF1, DNAAF11, DNAAF19, DNAAF2, DNAAF3, DNAAF4, DNAAF5, DNAAF6, DNAH1, DNAH10, DNAH11, DNAH12, DNAH14, DNAH17, DNAH2, DNAH3, DNAH5, DNAH6, DNAH7, DNAH8, DNAH9, DNAI1, DNAI2, DNAI3, DNAI4, DNAJA1, DNAJB13, DNAL1, DNAL4, DNALI1, DNM2, DPCD, DPYSL2, DRC1, DRC10, DRC11, DRC11L, DRC2, DRC3, DRC4, DRC5, DRC7, DRC8, DRC9, DRD1, DRD2, DRD5, DVL1, DYNC1H1, DYNC1I2, DYNC2H1, DYNC2I1, DYNC2I2, DYNC2LI1, DYNLL1, DYNLL2, DYNLRB1, DYNLRB2, DYNLT1, DYNLT2B, DYNLT4, DZIP1, DZIP1L, E2F4, EFCAB7, EFCAB9, EFHC1, EHD1, EHD3, ELMOD3, ENKUR, ENTR1, EPPIN, EPS15, ERC1, EVC, EVC2, EVI5L, EXOC3, EXOC4, EXOC5, EXOC6, EXOC6B, EYS, EZR, FAM161A, FAM161B, FANK1, FBF1, FBXL13, FHDC1, FLACC1, FLCN, FLNA, FNBP1L, FOXJ1, FSCB, FUZ, GABARAP, GALNT11, GALR2, GALR3, GAPDHS, GFY, GGA1, GLI1, GLI2, GLI3, GLIS2, GMNC, GNA11, GNAQ, GNAT1, GNAT2, GNAT3, GNB1, GNGT1, GORAB, GPR157, GPR161, GPR19, GPR37L1, GPR83, GPR88, GRK1, GRK2, GRK4, GRK7, GRXCR1, GSK3B, GSN, GSTM3, GUCA1A, GUCA1B, GUCA1C, GUCA2B, GUCY2D, GUCY2F, HAP1, HAUS1, HAUS2, HAUS3, HAUS4, HAUS5, HAUS6, HAUS7, HAUS8, HAVCR1, HDAC6, HHIP, HIF1A, HNF1B, HSP90AA1, HSPA8, HTR6, HTT, HYAL3, HYDIN, HYLS1, IFT122, IFT140, IFT172, IFT20, IFT22, IFT25, IFT27, IFT38, IFT43, IFT46, IFT52, IFT54, IFT56, IFT57, IFT70A, IFT74, IFT80, IFT81, IFT88, IFTAP, ING2, INHA, INPP5B, INPP5E, INTS13, INTU, INVS, IQCB1, IQCE, IQCF1, IQUB, JADE1, JHY, KATNIP, KCTD17, KIAA0586, KIF17, KIF19, KIF24, KIF27, KIF2A, KIF3A, KIF3B, KIF3C, KIF5A, KIF5B, KIF5C, KIF7, KIFAP3, KISS1R, KLC3, KNCN, LAMA5, LCA5, LCA5L, LDHC, LRGUK, LRRC30, LRRC49, LRRC61, LYAR, LYZL4, LYZL6, LZTFL1, MACIR, MAK, MAL, MAP1B, MAP1LC3B, MAP4, MAPK15, MAPRE1, MARK4, MCHR1, MCIDAS, MERTK, MKKS, MKS1, MLF1, MNS1, MOK, MOSMO, MROH2B, MXRA8, MYO15A, MYO5A, MYO7A, MYOC, MYRIP, NAPEPLD, NAXE, NDE1, NECTIN2, NEDD1, NEK1, NEK2, NEK4, NEK8, NEURL1, NGFR, NHERF1, NIN, NINL, NME5, NME7, NME8, NOTCH1, NOTO, NPFFR1, NPHP1, NPHP3, NPHP4, NPY2R, NUBP1, NUBP2, NUDCD3, NUP214, NUP35, NUP37, NUP62, NUP93, NXNL1, OCRL, ODAD1, ODAD2, ODAD3, ODF1, ODF2, ODF2L, OFD1, ONECUT1, ONECUT2, OPN1LW, OPN1MW, OPN1MW2, OPN1MW3, OPN1SW, OPN3, OPN4, ORC1, OXCT2, P2RY1, PACRG, PAFAH1B1, PARD3, PARD6A, PARVA, PCARE, PCDH15, PCDHB13, PCDHB15, PCM1, PCNT, PDC, PDCL, PDE4C, PDE6A, PDE6B, PDE6D, PDE6G, PDE6H, PDGFRA, PDZD7, PEX6, PGAM4, PGK2, PHLPP1, PHLPP2, PIBF1, PIK3C3, PIK3R4, PKD1, PKD1L1, PKD2, PKD2L1, PKHD1, PKHD1L1, PKM, PLA2G3, PLK1, PLK4, PLTP, PMFBP1, POC1A, POC1B, POMK, PPEF2, PPP2R1A, PRCD, PRDM14, PRKACA, PRKACB, PRKACG, PRKAR1A, PRKAR1B, PRKAR2A, PRKAR2B, PRLHR, PRM3, PROM1, PROM2, PRPH2, PSEN1, PTCH1, PTCHD3, PTGS1, PTPDC1, PTPN23, PTPRK, RAB10, RAB11A, RAB11FIP3, RAB15, RAB17, RAB23, RAB27A, RAB28, RAB29, RAB34, RAB3IP, RAB8A, RABEP1, RABEP2, RABL2B, RAN, RANBP1, RFX2, RFX3, RFX4, RGN, RGS9BP, RHO, RILP, RILPL1, RILPL2, RNASE10, RNF38, RO60, ROM1, ROPN1, ROPN1B, ROPN1L, RP1, RP1L1, RP2, RPGR, RPGRIP1, RPGRIP1L, RRH, RSPH1, RSPH3, RSPH4A, RSPH6A, RSPH9, RTTN, SAG, SASS6, SAXO1, SAXO2, SAXO6, SCLT1, SCNN1A, SDCCAG8, SEMG1, SEMG2, SEPTIN12, SEPTIN4, SEPTIN6, SEPTIN7, SEPTIN9, SFI1, SHANK2, SHANK3, SHH, SHOC2, SLC22A16, SLC25A31, SLC26A3, SLC26A6, SLC26A8, SLC47A2, SLC9B1, SLC9B2, SLC9C1, SLIRP, SMCP, SMO, SNAP25, SNAP29, SNTN, SNX10, SORD, SPA17, SPACA9, SPAG1, SPAG16, SPAG17, SPAG4, SPAG6, SPATA4, SPATA6, SPATA7, SPEF1, SPEF2, SPEM1, SPEM3, SPTBN5, SQSTM1, SSNA1, SSTR3, SSX2IP, STARD10, STIL, STK36, STK38L, STOML3, STRC, STX3, SUFU, SUN5, SYNE2, TAC4, TACR1, TACR2, TACR3, TAPT1, TAS2R4, TAS2R43, TAS2R46, TBC1D30, TBC1D32, TBC1D7, TBCC, TCHP, TCP11, TCTN1, TCTN2, TCTN3, TEKT1, TEKT2, TEKT3, TEKT4, TEKT5, TEX101, TMEM107, TMEM138, TMEM17, TMEM216, TMEM218, TMEM231, TMEM237, TMEM67, TMEM80, TMF1, TNP1, TNPO1, TOGARAM1, TOPORS, TPGS1, TPPP2, TRAPPC10, TRAPPC3, TRAPPC9, TRIM32, TRIP11, TRPV4, TSGA10, TSGA10IP, TSPEAR, TSSK1B, TSSK4, TTBK2, TTC12, TTC17, TTC21A, TTC21B, TTC29, TTC36, TTC39C, TTC8, TTK, TTLL1, TTLL11, TTLL3, TTLL4, TTLL5, TTLL6, TTLL7, TTLL8, TTLL9, TUB, TUBA1A, TUBA1C, TUBA4A, TUBB, TUBB2A, TUBB2B, TUBB3, TUBB4A, TUBB4B, TUBD1, TUBE1, TUBG1, TUBGCP2, TUBGCP3, TUBGCP4, TUBGCP5, TUBGCP6, TULP1, TULP2, TULP3, TXNDC8, UBE2B, UBXN10, ULK3, ULK4, UMOD, UNC119B, USH1C, USH1G, USH2A, VANGL2, VDAC3, VHL, WBP2NL, WDPCP, WDR11, WDR19, WDR35, WDR90, WHRN, WRAP73, WWTR1, XPNPEP3, YWHAE, YWHAG, ZBBX, ZDHHC3, ZMYND10, ZNF423
Column: mmc5.xlsx-SupplTable_1-Supplementary_Table_2_Lists_of_cilia_genes_considered_in_the_geneset_brrden_test

Genes (581): ABCA4, ABCC4, ABHD2, ABLIM1, ABLIM3, ACTR1A, ACTR2, ACTR3, ADAM15, ADCY10, ADCY3, ADCY5, ADCY6, AGBL2, AHI1, AJM1, AK2, AK7, AKAP3, AKAP9, AKT1, ALMS1, AMBRA1, ANKMY2, ANKS6, ANXA1, ANXA5, APOB, APP, ARF4, ARFGEF2, ARHGAP35, ARL13B, ARL2BP, ARL3, ARL6, ARMC9, ASAP1, ASH1L, ATAT1, ATG14, ATG16L1, ATG3, ATG5, ATG7, ATMIN, ATP2B4, ATP6V0D1, ATP6V1D, ATXN10, AURKA, AVIL, B9D1, B9D2, BBIP1, BBOF1, BBS1, BBS10, BBS12, BBS2, BBS4, BBS5, BBS7, BBS9, C11orf97, C2CD3, CASK, CATSPER2, CATSPER3, CATSPERE, CAV1, CBL, CBY1, CC2D2A, CCDC120, CCDC13, CCDC28B, CCDC39, CCDC40, CCDC66, CCDC68, CCDC88A, CCNYL1, CCP110, CCR6, CCSAP, CCT8, CD52, CDC14A, CDC14B, CDH23, CDK10, CDK20, CDK5RAP2, CDKL1, CDKL5, CEP104, CEP120, CEP131, CEP135, CEP152, CEP162, CEP164, CEP170, CEP19, CEP192, CEP20, CEP250, CEP290, CEP41, CEP43, CEP57, CEP63, CEP70, CEP72, CEP76, CEP78, CEP83, CEP89, CEP97, CERKL, CETN2, CFAP157, CFAP20, CFAP251, CFAP263, CFAP298, CFAP36, CFAP410, CFAP418, CFAP44, CFAP53, CFAP57, CFAP69, CFAP70, CFAP73, CFAP91, CIB2, CIBAR1, CILK1, CKAP5, CLASP1, CLDN2, CLTB, CNGA1, CNTRL, CNTROB, CPAP, CPLANE1, CPLANE2, CRB3, CROCC, CSNK1A1, CSNK1D, CSNK1E, CSNK2B, CTNNB1, CUL3, CYLD, CYRIB, CYS1, DAAM1, DCDC2, DCTN1, DCTN2, DCTN3, DDX6, DEFB1, DHRS3, DLD, DLG5, DNAAF11, DNAAF2, DNAAF4, DNAAF5, DNAH1, DNAH14, DNAH5, DNAH6, DNAH8, DNAJA1, DNAL1, DNAL4, DNALI1, DNM2, DPCD, DPYSL2, DRC2, DRC3, DRC4, DRC8, DRC9, DVL1, DYNC1H1, DYNC1I2, DYNC2I1, DYNC2I2, DYNC2LI1, DYNLL1, DYNLL2, DYNLRB1, DYNLT1, DYNLT2B, DZIP1, DZIP1L, E2F4, EFCAB7, EFHC1, EHD1, EHD3, ELMOD3, ENTR1, EPS15, ERC1, EVC, EVC2, EVI5L, EXOC3, EXOC4, EXOC5, EXOC6, EXOC6B, EZR, FAM161A, FAM161B, FBF1, FLCN, FLNA, FNBP1L, FUZ, GABARAP, GALNT11, GGA1, GLI1, GLI2, GLIS2, GMNC, GNA11, GNAQ, GNAT2, GNB1, GORAB, GPR157, GPR88, GRK2, GRK4, GSK3B, GSN, GSTM3, GUCA1B, GUCA2B, HAUS1, HAUS2, HAUS3, HAUS4, HAUS5, HAUS6, HAUS7, HAUS8, HDAC6, HHIP, HIF1A, HNF1B, HSP90AA1, HSPA8, HTT, HYAL3, HYLS1, IFT122, IFT140, IFT172, IFT20, IFT22, IFT25, IFT27, IFT38, IFT43, IFT46, IFT52, IFT54, IFT56, IFT57, IFT70A, IFT74, IFT80, IFT81, IFT88, IFTAP, ING2, INHA, INPP5B, INPP5E, INTS13, INTU, INVS, IQCB1, IQCE, JADE1, KATNIP, KCTD17, KIAA0586, KIF17, KIF19, KIF27, KIF2A, KIF3A, KIF3B, KIF5B, KIF7, KIFAP3, LAMA5, LCA5L, LRGUK, LRRC61, LYAR, LZTFL1, MACIR, MAL, MAP1B, MAP1LC3B, MAP4, MAPRE1, MARK4, MCHR1, MERTK, MKKS, MKS1, MNS1, MOK, MOSMO, MXRA8, MYO15A, MYO5A, MYO7A, MYRIP, NAPEPLD, NAXE, NDE1, NECTIN2, NEDD1, NEK1, NEK4, NGFR, NHERF1, NIN, NINL, NME7, NOTCH1, NPHP3, NPHP4, NUBP1, NUBP2, NUDCD3, NUP214, NUP35, NUP37, NUP62, NUP93, OCRL, ODAD3, ODF2, ODF2L, OFD1, ONECUT1, ONECUT2, OPN1SW, OPN3, P2RY1, PACRG, PAFAH1B1, PARD3, PARD6A, PARVA, PCDHB15, PCM1, PCNT, PDCL, PDE4C, PDE6D, PDGFRA, PEX6, PHLPP1, PHLPP2, PIBF1, PIK3C3, PIK3R4, PKD1, PKD2, PKHD1, PKM, PLK1, PLTP, POC1A, POC1B, PPP2R1A, PRKACA, PRKACB, PRKAR1A, PRKAR1B, PRKAR2A, PRKAR2B, PROM1, PROM2, PSEN1, PTCH1, PTGS1, PTPDC1, PTPN23, PTPRK, RAB10, RAB11A, RAB11FIP3, RAB15, RAB17, RAB23, RAB27A, RAB28, RAB29, RAB34, RAB3IP, RAB8A, RABEP1, RABEP2, RABL2B, RAN, RANBP1, RFX2, RFX3, RGN, RILP, RILPL1, RILPL2, RNASE10, RNF38, RO60, ROM1, ROPN1, RP2, RPGR, RPGRIP1, RRH, RSPH3, RSPH4A, RSPH9, RTTN, SASS6, SAXO6, SCLT1, SCNN1A, SDCCAG8, SEPTIN4, SEPTIN6, SEPTIN7, SEPTIN9, SFI1, SHANK2, SHANK3, SHH, SHOC2, SLC22A16, SLC26A6, SLC9B2, SLIRP, SMO, SNAP25, SNAP29, SNX10, SORD, SPA17, SPACA9, SPAG1, SPAG16, SPAG17, SPAG4, SPATA6, SPATA7, SPEF1, SPEF2, SPTBN5, SQSTM1, SSNA1, SSX2IP, STARD10, STIL, STK36, STK38L, STX3, SUFU, SYNE2, TAPT1, TAS2R4, TBC1D30, TBC1D32, TBC1D7, TBCC, TCHP, TCTN1, TCTN2, TCTN3, TEKT2, TMEM107, TMEM138, TMEM17, TMEM216, TMEM218, TMEM231, TMEM237, TMEM67, TMEM80, TMF1, TNP1, TNPO1, TOGARAM1, TOPORS, TPGS1, TPPP2, TRAPPC10, TRAPPC3, TRAPPC9, TRIM32, TRIP11, TRPV4, TSGA10, TSSK4, TTBK2, TTC12, TTC17, TTC21A, TTC21B, TTC36, TTC39C, TTC8, TTK, TTLL1, TTLL11, TTLL3, TTLL4, TTLL5, TTLL7, TUB, TUBA1A, TUBA1C, TUBA4A, TUBB, TUBB2A, TUBB2B, TUBB4A, TUBB4B, TUBD1, TUBE1, TUBG1, TUBGCP2, TUBGCP3, TUBGCP4, TUBGCP5, TUBGCP6, TULP3, UBE2B, UBXN10, ULK3, ULK4, UNC119B, USH1C, USH1G, USH2A, VDAC3, VHL, WBP2NL, WDPCP, WDR11, WDR19, WDR35, WDR90, WHRN, WRAP73, WWTR1, XPNPEP3, YWHAE, YWHAG, ZDHHC3, ZMYND10
Column: mmc5.xlsx-SupplTable_1-Unnamed_1

Genes (265): ACTL7A, ADAMTS16, ADGRV1, AGBL4, AK8, AKAP14, AKAP4, ANO2, AQP4, ARL13A, ARR3, ATP1A4, ATP8A2, BEST2, CABCOCO1, CABS1, CABYR, CACNA1F, CACNA1I, CATIP, CATSPER1, CATSPER4, CATSPERB, CATSPERD, CATSPERG, CATSPERZ, CCDC172, CCDC181, CCDC63, CCNO, CCP110, CDC14C, CDHR1, CDK1, CELF3, CELSR3, CENPF, CEP126, CEP128, CEP295NL, CEP83, CETN1, CFAP100, CFAP126, CFAP144, CFAP206, CFAP221, CFAP298-TCP10L, CFAP300, CFAP43, CFAP45, CFAP46, CFAP52, CFAP54, CFAP58, CFAP61, CFAP65, CFAP74, CFAP77, CFAP99, CIMAP1A, CIMAP3, CNGA2, CNGA4, CNGB1, CNGB3, CST11, DAW1, DCDC2C, DCX, DDX4, DISC1, DNAAF1, DNAAF19, DNAAF3, DNAAF4, DNAAF5, DNAAF6, DNAH10, DNAH11, DNAH12, DNAH17, DNAH2, DNAH3, DNAH7, DNAH9, DNAI1, DNAI2, DNAI3, DNAI4, DNAJB13, DRC1, DRC10, DRC11, DRC11L, DRC5, DRC7, DRD1, DRD2, DRD5, DYNC2H1, DYNLRB2, DYNLT4, EFCAB9, ENKUR, EPPIN, EYS, FANK1, FBXL13, FHDC1, FLACC1, FOXJ1, FSCB, GALR2, GALR3, GAPDHS, GFY, GLI3, GNAT1, GNAT3, GNGT1, GPR161, GPR19, GPR37L1, GPR83, GRK1, GRK7, GRXCR1, GUCA1A, GUCA1C, GUCY2D, GUCY2F, HAP1, HAVCR1, HTR6, HYDIN, IFT22, IQCF1, IQUB, JADE1, JHY, KIF24, KIF3C, KIF5A, KIF5C, KISS1R, KLC3, KNCN, LCA5, LDHC, LRRC30, LRRC49, LYZL4, LYZL6, MAK, MAPK15, MCIDAS, MLF1, MROH2B, MYOC, NEK2, NEK8, NEURL1, NME5, NME8, NOTO, NPFFR1, NPHP1, NPY2R, NXNL1, ODAD1, ODAD2, ODF1, OPN1LW, OPN1MW, OPN1MW2, OPN1MW3, OPN4, ORC1, OXCT2, PCARE, PCDH15, PCDHB13, PDC, PDE6A, PDE6B, PDE6G, PDE6H, PDZD7, PGAM4, PGK2, PKD1L1, PKD2L1, PKHD1L1, PLA2G3, PLK4, PMFBP1, POMK, PPEF2, PRCD, PRDM14, PRKACG, PRLHR, PRM3, PRPH2, PTCHD3, RFX4, RGS9BP, RHO, ROPN1B, ROPN1L, RP1, RP1L1, RPGRIP1L, RSPH1, RSPH6A, SAG, SAXO1, SAXO2, SEMG1, SEMG2, SEPTIN12, SLC25A31, SLC26A3, SLC26A8, SLC47A2, SLC9B1, SLC9C1, SMCP, SNTN, SPAG6, SPATA4, SPEM1, SPEM3, SSTR3, STOML3, STRC, SUN5, TAC4, TACR1, TACR2, TACR3, TAS2R43, TAS2R46, TCP11, TEKT1, TEKT3, TEKT4, TEKT5, TEX101, TSGA10IP, TSPEAR, TSSK1B, TTC29, TTLL6, TTLL8, TTLL9, TUBB3, TULP1, TULP2, TXNDC8, UMOD, VANGL2, ZBBX, ZNF423
Column: mmc5.xlsx-SupplTable_1-Unnamed_2

Paper: PMC8403738
